Paper: PMC11371815 (part 4 of 5)
Source: Rummagene, which extracts columns of genes from supplementary tables. Genes are given as human symbols even where the study used another organism, and not in the table's order.

Column: 41467_2024_50632_MOESM4_ESM.xlsx-Unique_DEPs_Pre-Training-New_proteins_identified_in_the_present_study_as_having_fibre-type-specific_expression_profiles
Genes (73): ME1, MPST, NDUFB3, PTGR1, ADHFE1, PCMT1, AHSA1, LRRC20, PPIF, RAB21, BSG, BPGM, EIF5, ACADSB, CAVIN2, SCRN2, MTPN, NOS1, RCSD1, ARL6IP5, ACADM, LMCD1, ABHD10, RANGAP1, CUTC, GLRX, NIBAN1, ADSS1, SSBP1, NAMPT, NMNAT1, ABHD14B, BTF3L4, STMN2, GPT2, RPN1, ATIC, COQ7, HRAS, LANCL1, MCEE, PELO, NDUFA13, ECI1, PAK1, CUL1, TXN2, EEF1B2, IMPDH2, PSME2, PRDX6, LRPAP1, SMYD1, QDPR, RPS3, DYNLL2, MYH3, CA3, MYL4, COX7A2L, EIF4E, ANXA4, INPP1, DLD, TIMM50, DPYSL3, SBDS, STIM1, CAPZA2, PDCD6IP, NT5DC1, MYOM2, CLIC1

Column: 41467_2024_50632_MOESM5_ESM.xlsx-Fig2a_-_Mito_Venn_Proteins-Unnamed_1
Genes (365): MRRF, NAXE, HIBADH, GCSH, FIS1, IARS2, NDUFB11, ALDH1L1, DMAC2L, NDUFC1, SUOX, PNKD, UQCRH, TIMM21, ABHD10, APOO, ACO2, SDHB, ATPAF2, SLC25A3, HADHB, ATP5PO, DHRS7B, TMEM11, CPT2, NDUFA8, NDUFB9, ETFDH, ATP5PD, MCEE, TIMM50, MRPL37, IDE, TRAP1, ATAD3A, UQCRQ, HSPD1, NNT, IDH3A, ACSF2, GHITM, NDUFB7, TXN2, ACADSB, LDHD, ETFB, TMLHE, AFG3L2, MTX1, MPC2, MRPL46, COX17, RIDA, UQCRC2, SHMT2, GFM1, ALDH5A1, PDP1, MAVS, TRNT1, MCCC1, COX8A, FXN, TIMM8A, ALDH1B1, ATP5F1B, PRDX3, CBR4, SLC25A13, FTH1, ECHDC2, MIPEP, FUNDC2, REXO2, ACADVL, PARK7, MRPL19, PHB2, ETHE1, COQ5, LACTB, HSD17B4, ISCA2, SMIM20, DBI, CYCS, ECI1, PMPCB, MRPS28, CAT, MFN2, HSDL2, NIPSNAP2, LDHB, PNPT1, SUCLG2, SLC25A11, PDHX, ATP5F1A, HSDL1, ALDH3A2, SIRT5, CYC1, STOML2, HADHA, VDAC1, CS, PTCD3, COX6B1, CRAT, HAGH, ACAA2, TIMM13, DECR1, HDHD5, ACLY, COQ3, TSPO, ATP5F1C, TMEM205, COMT, SLC25A20, CISD1, DBT, ACADM, UQCC2, ACAD9, CRYZ, PHB1, PCCA, RMDN1, PPA2, PCCB, NDUFB1, FECH, TUFM, SPR, BCL2L13, TXNRD2, COX7B, ACAD8, DLD, HSD17B10, NDUFA13, VDAC3, NDUFB5, RNASEH1, SND1, BCAT2, SOD1, AK3, GPD2, ALDH2, VPS13D, AK2, HSPE1, NFU1, GLYAT, PYURF, GLRX5, ALDH4A1, HINT3, NDUFA10, IBA57, ACOT2, COX5B, MRPS6, QDPR, NDUFB6, AKAP1, COQ6, NIPSNAP3B, PITRM1, TFAM, AGMAT, DIABLO, ACADS, NDUFS2, ECI2, UQCRB, NDUFB8, CKMT2, MECR, IDH3B, GLUD1, MRPS22, LYPLA1, ATAD3B, PRDX4, MTCH1, CPT1B, SCO1, IMMT, COQ8A, NDUFA9, OCIAD1, ACOT13, IVD, PRXL2A, NDUFS8, GPX4, FDXR, GOT2, MICOS13, ME2, GRSF1, NDUFAF4, MACROD1, TIMM10, IDH3G, NDUFB10, UQCR10, NDUFA12, L2HGDH, MPC1, ECHDC3, FH, LONP1, HSPA9, NIT2, MCU, OGDH, PMPCA, BPHL, IDH2, DNAJC11, SDHA, PRDX2, CPS1, MRPS23, GPX1, ACAT1, OPA1, NDUFS6, ETFA, TIMM8B, DGLUCY, PPIF, ACOT9, NAXD, HINT1, NDUFS7, TST, PRDX6, ACSL1, ACAA1, TACO1, NDUFB3, COX7A2L, ATP5F1D, ABHD11, COX7A2, COX7A1, GRHPR, MTX2, LRPPRC, MAOB, MRPL49, TRMT10C, NLRX1, HINT2, ISOC2, SYNJ2BP, NDUFA7, TIMCC, ATP5PF, NDUFAB1, COX5A, TIMM44, MDH2, RTN4IP1, PCBD2, ALDH9A1, NDUFV3, PDK2, SUCLG1, CHCHD4, FAHD1, NDUFA11, LYRM7, FAHD2A, COQ10A, TSFM, SDR39U1, ECHS1, PLGRKT, GSR, COXFA4, UQCRFS1, CHCHD3, TOMM70, MGST3, AIFM1, PDHB, GRPEL1, MRPS27, SLC25A12, DAP3, NDUFS5, AUH, SLC25A4, ALDH6A1, COX4I1, SDHC, DLAT, SUCLA2, ADHFE1, DLST, LAP3, AK4, FAM162A, NDUFAF2, ATP5MF, COX7C, GSTK1, C1QBP, HCCS, VDAC2, CYB5R3, NDUFS4, COX6C, APEX1, HIBCH, MRPL1, KARS1, FASN, DMAC1, COQ9, ENDOG, HMGCL, SDHD, MRPS35, NDUFB4, TMEM143, ATP5MG, UQCRC1, NDUFA5, PTGES2, PRDX5, CYB5B, MFF, AKR7A2, TMEM126A, SAMM50, SFXN1, NDUFV2, NIPSNAP3A, SCP2, SIRT3, ATP5PB, NDUFA2, DNM1L, LETM1, COQ7, NDUFV1, MMUT, MAIP1, NDUFC2, ATP5ME, SLC25A6, APOOL, SLIRP, HADH, DCXR, PDHA1

Column: 41467_2024_50632_MOESM5_ESM.xlsx-Fig2a_-_Mito_Venn_Proteins-Unnamed_2
Genes (392): RDH13, PDP1, SAMM50, RMDN1, MRPL1, TMEM205, MAIP1, COQ3, C1QBP, AK2, VDAC2, SYNJ2BP, ATPAF2, HCCS, SDHD, COXFA4, PMPCA, SLC25A3, CAT, PRKACA, MT-ND2, PDK2, GPX1, COX7B, AK4, SHMT2, ECHDC3, LONP1, NDUFAB1, BPHL, NDUFV1, NAXE, MICOS13, ACSF2, SSBP1, FAM162A, CKMT2, MRPS28, PNKD, HSD17B8, DECR1, ALDH1B1, SLC25A20, LETM1, ISCA2, IDE, DMAC2L, MRPL37, SUCLG2, IDH3B, TSPO, RNASEH1, MRPS22, MECR, HINT1, ATP5IF1, ATP5F1B, MTX2, LDHD, PCCA, COX5A, ACAD9, MPC2, ALDH3A2, ACAA1, ATP5PD, TIMM10, PRDX5, TXNRD2, NDUFB7, LYPLA1, ATAD1, SUCLA2, RTN4IP1, MCU, HIBCH, CYCS, NDUFB5, PHB1, TMEM11, OPA1, MRPS27, QDPR, DLST, ACADSB, COX7A2L, SIRT5, GLUD1, DBT, LAP3, FIS1, NDUFA7, MRPS6, UQCRQ, MACROD1, TIMM50, HIBADH, REXO2, NDUFB4, PRDX2, ISOC2, ATP5PB, FAHD1, NDUFA10, TACO1, NIT2, DCXR, COQ10A, TFAM, BCAT2, OGDH, DNAJA3, UQCRC1, NDUFS4, NDUFA9, GLRX5, SIRT3, GSR, SUCLG1, LACTB, AK3, ABHD10, APEX1, GRSF1, NIPSNAP3B, IDH2, FUNDC2, FASN, FTH1, GLYAT, NIPSNAP2, ACAA2, ABHD11, NDUFB1, HAGH, DLD, HADH, VDAC1, ATP5F1C, TST, ATP5PO, GSTK1, ECHS1, ECH1, AKAP1, ALDH6A1, PTGES2, HSDL2, MAOB, NDUFS6, ETFDH, COQ6, CRYZ, MRRF, NDUFS8, NLRX1, MRPL23, HSPA9, TSFM, SCP2, CYB5R3, NDUFS2, IVD, CPT2, DLAT, PCCB, NDUFA11, APOOL, MT-ATP6, CPT1B, SOD1, PRDX6, DHRS7B, ATP5MF, MCCC2, DBI, NDUFB3, ACSL1, ECI1, MRPL46, ACLY, ACAD8, NDUFS5, SDHA, GPX4, COX7C, SARS2, IDH3G, RIDA, MRPS23, ACOT9, UQCRFS1, MDH2, PLGRKT, PITRM1, HADHA, TMLHE, NFU1, TIMM21, COQ7, ACADM, DNM1L, HINT3, COX8A, CRAT, GLUD2, FXN, PRDX3, GCSH, SLC25A13, CISD1, AFG3L2, MRPL49, ACOT13, COMT, NDUFB6, ACOT2, PRXL2A, TIMM44, TIMM13, DIABLO, SLC25A11, HADHB, COX7A2, ALDH5A1, MGST3, COX6B1, HSPE1, CPS1, SDHC, SDR39U1, CYB5B, GFM1, IMMT, TMEM143, ACAT1, CHCHD3, ENDOG, DGLUCY, MCCC1, GHITM, COQ8A, LYRM7, APOO, VPS13D, GOT2, MCEE, LRPPRC, CBR4, COX17, NDUFA3, NDUFA8, HSD17B10, TIMM8B, COX4I1, ACO2, OCIAD1, UQCRB, UQCR10, NNT, CYC1, SLC25A4, MTCH2, ATAD3B, NDUFS1, LDHB, UQCC2, TOMM70, HSDL1, KARS1, NDUFV2, ATP5F1D, ATP5ME, ETHE1, ATP5MG, TIMM8A, UQCRH, COX5B, PDHX, HSD17B4, PDHA1, TRNT1, FECH, TIMCC, AGMAT, ATP5F1A, DNAJC11, PCBD2, MMUT, PARK7, MPC1, IBA57, ATP5PF, SLC25A6, MTX1, PHB2, GRHPR, NDUFB9, ACADS, HDHD5, ME2, DAP3, TXN2, BCL2L13, NAXD, PMPCB, IDH3A, PDHB, NDUFA5, PTCD3, PPIF, ACADVL, COQ5, GPD2, MTCH1, DHRS4, MRPS35, ALDH2, PRDX4, AIFM1, TRAP1, ECI2, NDUFS3, NDUFA13, CS, SUOX, BDH1, MT-CO2, MFF, L2HGDH, ALDH4A1, SOD2, MT-ND4, PYURF, ETFB, SLIRP, ALDH1L1, STOML2, COX6C, SDHB, NDUFC1, TUFM, SND1, SCO1, PNPT1, UQCRC2, NDUFB8, TRMT10C, NDUFC2, NDUFA2, FH, MT-CYB, SLC25A12, CHCHD4, IARS2, NDUFA12, GRPEL1, TMEM126A, MT-ND5, MRPL19, ALDH9A1, NDUFAF2, MFN2, HINT2, NDUFB11, MIPEP, VDAC3, NDUFAF4, NDUFB10, AUH, SFXN1, NDUFA6, ATAD3A, ECHDC2, NDUFV3, ETFA, SPR, COQ9, HSPD1, NDUFS7, NIPSNAP3A, PPA2, KGD4, FAHD2A, MAVS, ADHFE1, DMAC1, HMGCL, COX7A1, AKR7A2, FDXR, SMIM20

Column: 41467_2024_50632_MOESM5_ESM.xlsx-Fig2a_-_Mito_Venn_Proteins-Unnamed_4
Genes (510): GHITM, HADHA, COASY, SNAP29, HSD17B10, SDHB, CAT, CHCHD2, MRPS9, TOMM22, GOT2, TRMT10C, STOML2, IDH3G, FAM162A, MRPS22, NDUFS5, RIDA, LYRM7, NDUFS4, ALDH2, PRDX3, MMAB, ATP5PD, ACADVL, HIGD1A, MRPS14, CRAT, GLUD1, GLYAT, OPA1, FIS1, NDUFB2, IDH3A, CKMT2, NDUFB9, IARS2, NDUFA8, SELENOO, PDE12, UQCRC2, HIBCH, TIMCC, CHCHD3, CLPP, SUCLG1, HDHD3, LAP3, NDUFA10, TMEM65, MRPL38, SDHC, NDUFC1, TXNRD1, GSTK1, ATP5PF, HCCS, OGDH, ATP5F1B, MMUT, MCCC1, ECHS1, TIMM50, OSBPL1A, BID, BCKDHA, COA3, ABHD11, NARS2, GLOD4, MICOS10, YARS2, CMC2, MPC1, CPS1, ACSL1, MRPL55, HINT2, TIMM8B, FDXR, FAHD2A, PRKN, MRPS5, AK2, NDUFA1, RMDN3, SAMM50, ACAA1, AUH, COX19, TIMM44, ARF5, NLN, ACAT1, NDUFAF5, RTN4IP1, NDUFB7, MACROD1, MAVS, AKR7A2, BCAT2, SIRT3, CMC1, ACSF3, APOOL, MTCH1, GLRX5, GPX1, COQ10A, NUDT9, PARK7, NSUN2, CYB5R3, MRPS31, ECHDC2, AK4, LRPPRC, C1QBP, NAXE, NDUFB6, MRPL49, TSPO, SUPV3L1, MAOA, MIX23, MECR, ALDH3A2, DLST, LYPLAL1, FUNDC2, TIMM10B, PDPR, CRYZ, CLPB, BCKDHB, DNAJC11, UQCRFS1, PTCD3, HSDL2, PTGR3, APEX1, NDUFC2, HSDL1, PPTC7, RMDN1, SLC25A11, MRPL18, MRPS27, IBA57, DLAT, DHODH, PUS1, NIPSNAP2, NIT1, KYAT3, DAP3, COX6B1, TUFM, GPX4, NDUFA11, MRPL46, NUDT5, IMMT, MCAT, FDPS, GLS, SUCLG2, NDUFA5, COX20, AIFM1, COX5B, ALDH1L1, ARMCX3, TSFM, REXO2, LONP1, SUOX, OCIAD1, PPA2, NDUFB10, FASTKD4, ETHE1, ACAA2, SPTLC2, PDHX, FTH1, DHRS7B, NDUFAF7, VDAC2, ACOT2, COQ7, OXCT1, IVD, MRPL41, ME2, ATPAF2, MRPL19, TIMM21, MRPL4, ACADS, DNM1L, PHYH, GADD45GIP1, COX17, FLAD1, DBT, LYPLA1, ISOC2, ETFDH, SFXN1, MFN2, SCP2, MRPS34, MRPS28, BCKDK, TIMM10, ME3, HADH, NDUFAF3, ACSF2, ATP5F1D, BCO2, HIBADH, PNPO, OXSM, VDAC1, PNPT1, FAHD1, DHTKD1, IDH2, NUDT2, ARMCX1, MRPL14, COX8A, NDUFA9, SLC25A4, SLC25A13, ATAD3A, EPHX2, SOD1, AKAP1, SPG7, COX5A, MICU1, NDUFV1, COQ9, COQ8A, TXN2, HDHD5, DGLUCY, MRPL21, MRPL37, PDF, NDUFB8, MTIF2, TMLHE, ABHD10, PCCA, TMEM126A, TRAP1, PDHB, NIT2, CYC1, PCCB, UQCRC1, COX7A2, ACSS1, SLC25A12, ECHDC3, PNKD, PLPBP, AK3, PTGES2, VWA8, C8orf82, MRPL22, COXFA4, PRDX6, PYURF, NDUFA13, BCS1L, SDR39U1, COX6C, ALDH4A1, SDHD, NFS1, DLD, COMT, GSTZ1, COQ5, NADK2, SPR, COX7B, HSPE1, SLC25A3, NDUFS7, MRPS23, DMAC1, ALDH1B1, POLDIP2, MRPS26, ADHFE1, MDH2, BAK1, RDH14, HSPD1, UQCRB, ACACB, CLYBL, CS, SLC25A5, PHB1, TOMM70, L2HGDH, NDUFA2, PMPCA, MTRES1, PLGRKT, NIF3L1, COX7C, NDUFA7, MTX2, NDUFV2, LACTB2, UQCR11, MRPL39, GFM1, TIMMDC1, UQCC1, SLIRP, ACADSB, ACOT13, AFG3L2, UQCR10, BCL2, SIRT5, MFF, GATM, MSRB3, ATP5MK, TIMM9, GPD2, ECSIT, DMAC2L, NLRX1, ISCA2, HINT3, MRPL1, NDUFAB1, PRDX4, ALDH5A1, PDHA1, GCSH, ATP5MF, SHMT2, MCU, SUCLA2, NIPSNAP3B, HADHB, GRSF1, MFN1, NDUFS6, TXNRD2, SLC25A20, AGMAT, NDUFB1, CHCHD4, COX11, NIPSNAP3A, MPST, BOLA1, AHCYL1, GARS1, ATP5MG, NDUFS2, BPHL, NDUFS8, COQ6, HSPA9, NDUFV3, ACLY, MRPL40, SLC25A6, PRXL2A, DECR1, BCL2L13, APOO, TMEM11, MIPEP, CYCS, UQCRH, OAT, ACAD8, GCDH, NNT, GSR, NFU1, CHDH, ALDH6A1, ECI1, MPC2, NDUFB4, COX4I1, IDI1, MRPL9, IDE, TST, FECH, TMEM70, MTX1, SDHA, ATP5F1C, GRHPR, ECI2, MRPL24, PMPCB, ATP5PO, SLC25A46, MRPL48, SND1, DIABLO, TIMM13, IDH3B, LDHD, UQCC2, GUF1, LETM1, PGAM5, ENDOG, NAXD, MAOB, FASN, LACTB, NDUFB5, STOM, TFAM, NDUFB11, MGST3, MRPL58, TMEM205, SPRYD4, PDK2, MRPS2, TIMM23, PCBD2, CBR4, MRPS6, STARD7, COA6, VDAC3, MRPL44, RPIA, ATP5PB, ETFA, PHB2, ETFB, CPT1B, TIMM8A, SYNJ2BP, FH, FXN, CPT2, SPATA20, PITRM1, UQCRQ, HTRA2, MCEE, HINT1, COX7A1, CYB5B, KARS1, COQ3, ATP5ME, ATPAF1, QDPR, PAICS, HSD17B4, MRRF, GRPEL1, ACADM, ALDH9A1, TOMM20, TOMM40, PRDX2, D2HGDH, HAGH, MICOS13, NDUFAF2, PEX11B, TRNT1, TACO1, NDUFA12, NDUFB3, ALDH7A1, PDP1, DBI, ACOT9, NUDT19, DCXR, PRDX5, LDHB, PPIF, CISD1, ATP5F1E, RNASEH1, ACO2, ATP5F1A, HMGCL, TMEM143, MRPS35

Column: 41467_2024_50632_MOESM5_ESM.xlsx-Fig2a_-_Mito_Venn_Proteins-Unnamed_5
Genes (542): ACADM, FH, SCP2, LETM1, COX5B, ETHE1, COX7B, ABHD11, STOM, IARS2, MDH2, PLGRKT, UQCRH, SLC25A46, GOT2, LDHD, PHB2, GHITM, MCAT, TIMM10B, SIRT3, TSFM, HSPE1, BDH1, D2HGDH, PRDX6, ALDH1B1, ATP5PD, GLUD1, OPA1, HIBADH, PPIF, SOD2, OXCT1, SPRYD4, COX20, GRPEL1, UQCR10, FTH1, FDPS, ATP5PF, IDI1, SAMM50, MRPS35, PYURF, MRPL1, HADHA, HADHB, NDUFAF5, DLAT, DIABLO, GSTZ1, PAICS, GCDH, SDHD, COA3, DHTKD1, CS, TMEM70, UQCC2, COQ10A, IDE, SPTLC2, MRPS6, PGAM5, IVD, GCSH, DAP3, MTIF2, ALDH1L1, PDE12, BCKDK, SUPV3L1, MRPL58, MAOA, GSR, NDUFV2, ATAD3A, LRPPRC, NDUFA6, TIMM44, NDUFB2, COX11, STARD7, ETFB, ECHDC3, SELENOO, TMEM143, ETFDH, TMEM126A, MPC1, SOD1, HDHD5, ME3, TIMM9, SFXN1, DNAJA3, FECH, SLC25A20, NIT2, ATP5ME, UQCC1, DLST, ACOT13, ACADSB, MT-ND2, NDUFB7, ACAA2, MMAB, MAOB, VDAC1, MIPEP, MFF, PTGES2, NADK2, ABHD10, NUDT9, COA6, TST, NDUFA3, NDUFB4, TRAP1, CYC1, FIS1, CHCHD2, LYRM7, COMT, REXO2, MRPL37, PTCD3, ALDH4A1, ACO2, IBA57, MT-CO2, CLYBL, LONP1, PPA2, MRPS9, GPX1, LYPLAL1, HINT2, TIMCC, MTX1, COQ5, NUDT2, NIPSNAP2, NIF3L1, SLC25A24, SUOX, APOO, ACADVL, TMLHE, MPC2, MRPL19, PDP1, HIBCH, CYB5B, LAP3, IDH3G, GARS1, OCIAD1, ARMCX1, PRXL2A, CLPP, TIMM10, ACAD8, MICOS10, COX6C, QDPR, MRRF, SLC25A11, HSD17B8, TXNRD1, ATP5MG, BPHL, BCL2, NLN, ACSF2, GLS, AK2, PRKN, C1QBP, RMDN3, ACLY, NDUFAB1, ACADS, MRPS34, ATP5IF1, EPHX2, HSD17B4, NDUFS1, MTCH1, SHMT2, ARMCX3, CRYZ, L2HGDH, MRPL41, PHYH, NDUFA8, UQCRC2, CMC2, ECSIT, MIX23, NDUFA13, LYPLA1, DNM1L, MRPL9, HSPD1, DHRS7B, NDUFAF3, ALDH5A1, MRPS27, NDUFS7, TACO1, NUDT19, CISD1, NARS2, COQ7, PMPCB, NNT, COQ9, GATM, NDUFA11, GPD2, NDUFB11, BCKDHB, MCCC1, PHB1, ARF5, COXFA4, PITRM1, FAM162A, ACACB, CPT1B, MSRB3, NDUFC1, COX19, PDHX, NDUFA9, IDH2, HINT3, DBT, OXSM, LACTB2, COX8A, MRPL48, UQCRFS1, BCO2, CPT2, FDXR, TMEM65, ADHFE1, PRKACA, ATP5F1C, DGLUCY, VDAC3, NDUFS5, DBI, MT-CYB, NFS1, COX4I1, SUCLG1, PDK2, HADH, PDF, GLRX5, NLRX1, ACSL1, HIGD1A, MT-CO1, CKMT2, ATP5F1D, TFAM, MT-ND5, ECHS1, TRMT10C, MRPL14, MRPL46, TOMM40, MACROD1, ACAT1, NDUFS2, SDR39U1, HMGCL, APEX1, PLPBP, ALDH3A2, COX17, COX6B1, RPIA, HTRA2, GADD45GIP1, ACOT2, TXN2, NDUFB5, GPX4, NDUFB9, ATPAF1, SDHC, BCL2L13, SUCLG2, NDUFB10, MRPL38, DMAC2L, NDUFAF2, CLPB, MRPS26, AIFM1, PCBD2, PMPCA, MT-ND4, AK4, NIT1, FXN, NDUFB6, ECI1, VWA8, UQCRQ, TRNT1, HINT1, BOLA1, MRPL49, BCS1L, MRPS28, ALDH2, ACOT9, ALDH7A1, SLC25A5, TUFM, ATP5MF, MT-ATP6, AGMAT, RNASEH1, MGST3, BCAT2, TIMM13, ATAD1, PRDX5, NDUFS6, CHDH, MRPL4, IDH3A, NDUFB3, NDUFA2, TMEM11, TIMM23, AFG3L2, MT-ND1, PPTC7, TIMMDC1, AUH, MCEE, NDUFV3, NDUFA5, ATP5MK, ATP5PB, SPATA20, DMAC1, NDUFA1, MRPL55, RTN4IP1, IMMT, SLC25A12, CYB5R3, SDHB, SUCLA2, PTPMT1, COX7A1, ETFA, GRSF1, RIDA, ATP5F1A, NDUFS4, OSBPL1A, YARS2, DNAJC11, LACTB, PEX11B, MICOS13, NFU1, KARS1, OGDH, MRPL24, KYAT3, FASN, MAVS, AK3, GRHPR, TIMM50, ISOC2, NUDT5, COX5A, GLYAT, NDUFS8, CYCS, NDUFV1, MRPL22, MRPS2, ECHDC2, TIMM8B, HSDL2, GSTK1, LDHB, ATPAF2, DHODH, NIPSNAP3A, POLDIP2, ACAA1, NDUFA7, GFM1, APOOL, PRDX4, DCXR, CHCHD4, MRPS14, CBR4, MRPS23, HAGH, RDH14, ALDH9A1, GUF1, MECR, PTGR3, ATP5F1E, CRAT, TSPO, NDUFC2, MRPS5, FLAD1, BAK1, SLC25A13, ENDOG, C8orf82, TXNRD2, COQ6, CMC1, COQ3, IDH3B, SURF1, PUS1, BID, FAHD1, PNPT1, RDH13, ECI2, SSBP1, NDUFA12, SLC25A3, HCCS, TIMM21, PARK7, MTCH2, MRPL18, ACSS1, GLOD4, SLC25A4, MTRES1, CAT, MICU1, PCCA, COQ8A, SPG7, KGD4, SPR, HSPA9, TOMM20, COX7A2, MRPL40, DLD, FUNDC2, DECR1, PDHB, AKAP1, SIRT5, SLC25A6, VDAC2, SDHA, SLIRP, ACSF3, AHCYL1, UQCRB, MRPS22, STOML2, PRDX3, SND1, TIMM8A, NDUFA10, RMDN1, MCCC2, MT-ND6, PDPR, NDUFS3, PDHA1, CPS1, NAXD, NDUFB8, CHCHD3, MPST, ISCA2, PNPO, MRPL44, HDHD3, MFN2, ME2, HSD17B10, UQCR11, SNAP29, PRDX2, SYNJ2BP, NDUFAF7, HSDL1, NAXE, MRPL21, OAT, NSUN2, TMEM205, MCU, MRPL39, ACACA, TOMM22, BCKDHA, NIPSNAP3B, TOMM70, PCCB, MFN1, COX7C, FASTKD4, ATP5F1B, AKR7A2, MRPS18B, FAHD2A, SARS2, ATP5PO, MMUT, MRPS31, ALDH6A1, COASY, NDUFB1, MTX2, ECH1, UQCRC1, PNKD

Column: 41467_2024_50632_MOESM5_ESM.xlsx-Fig2a_-_Mito_Venn_Proteins-Unnamed_7
Genes (368): DMAC2L, VDAC1, COX19, DAP3, MMUT, UQCC2, PHB2, PTGES2, FIS1, ATPAF1, TMLHE, FAHD1, ECHS1, MRPL39, MRPL44, BOLA3, GFM1, TXN2, SLC25A12, IVD, PHYH, PPTC7, FH, CPT1B, CCDC127, NDUFAF4, COX5A, GSTZ1, MTIF3, ECI1, ETFB, ACSF2, ALDH4A1, NDUFB4, IMMT, SFXN1, NDUFA7, MRPS7, MRPS22, ACOT9, ACSS1, LDHB, ATP5ME, PCCB, MRPL41, LRPPRC, ACAA2, BCKDHA, PDHB, PMPCB, SPRYD4, FXN, ATP5PF, ACAA1, NUBPL, ISOC2, BCL2L13, GSR, APOO, PMPCA, MSRB2, MRPS23, ISCA2, COX6B1, OCIAD1, ME2, SDHB, ATP5F1B, ADHFE1, SUCLG2, CS, COA6, GRSF1, DBT, DECR1, ENDOG, AK2, NUDT9, GCSH, TSFM, HINT1, CLYBL, TFAM, AFG3L2, ABCB7, NIPSNAP3B, ATP5MK, ACO2, UQCRC1, CYC1, MTX2, ALDH2, FUNDC2, OGDH, RMDN1, PNPT1, MACROD1, CHCHD4, IDI1, FECH, ACADVL, ALDH5A1, AKAP1, NAXD, MCU, PPA2, HTRA2, PRXL2A, ALDH3A2, PRDX2, PDP1, NDUFS6, MTIF2, TST, PITRM1, SCP2, MRPS31, SCO1, NNT, PDK2, HADHB, MAOB, UQCRFS1, MCCC1, TRAP1, ACOT13, NDUFAF3, L2HGDH, MRPL58, NDUFB5, SND1, ATP5F1E, DLD, LONP1, NDUFA12, DLST, HIBCH, COX7C, PNPO, ETFA, MRPL9, SLC25A3, MRPL46, MRPS28, ACSL1, GCDH, SLC25A11, NDUFS7, COQ5, CLPP, FTH1, APEX1, TOMM70, IDH3B, NDUFS5, GOT2, NDUFV2, HIBADH, ABHD10, MRPS27, SQOR, NLRX1, NDUFA10, GLRX5, FAHD2A, TACO1, HSPD1, CYCS, ATP5PD, HSDL2, PHB1, LACTB, DBI, MFF, MDH2, ACAD8, NFU1, ACADM, GLOD4, SPR, MICU1, CRYZ, MLYCD, COX7A2L, RIDA, ATP5MG, FDPS, GPD2, PPIF, COQ9, TUFM, ATAD3A, NDUFAF2, GLUD1, SPG7, HCCS, COQ7, UQCRQ, SIRT3, COX7A1, ACADS, ECHDC1, VDAC3, ECHDC2, ECI2, NDUFA2, BCKDHB, LETM1, IARS2, GPX4, NDUFA8, HSD17B4, COX5B, ATP5PO, LAP3, DNM1L, ATP5PB, MRPL50, NDUFB6, NAXE, MRPL48, NDUFA5, PTRH2, SYNJ2BP, STOML2, UQCRB, ALDH6A1, SIRT5, IDH3A, MRPS33, GARS1, UQCRC2, HINT3, LYPLA1, MRPL49, PLPBP, OXCT1, PRDX3, QDPR, ATP5MF, IDH3G, NDUFA11, TXNRD1, MTFR1L, NIT2, SLIRP, SDR39U1, NDUFA13, NDUFS4, ALDH7A1, PTCD3, NDUFV3, SAMM50, COX4I1, IBA57, APOOL, UQCR10, IDH2, COXFA4, DHODH, HSPA9, MRPL40, TOMM34, COQ3, BNIP3, NIPSNAP2, MCEE, PAICS, CYB5R3, MICOS13, HINT2, KARS1, HDHD5, NSUN2, ISCU, CPT2, CAT, NDUFB9, UQCRH, SLC25A4, SOD1, NDUFB11, ATP5F1D, STOM, MAVS, CBR4, GSTK1, NDUFS8, GADD45GIP1, COX6C, PLGRKT, TIMM44, NDUFA9, MECR, NDUFB8, NDUFV1, PARK7, SDHA, MTRES1, RTN4IP1, MGST3, GRPEL1, AGMAT, HAGH, LDHD, DIABLO, CRAT, TIMM50, ETFDH, ATP5MJ, AUH, ATP5F1A, PDHA1, CISD1, SUCLG1, NDUFB10, HADHA, HSPE1, SUOX, HMGCL, GRHPR, ALDH9A1, MPST, COQ6, COQ8A, ALDH1L1, ACADSB, ATP5F1C, TMEM143, DNAJC19, NDUFC2, ALDH1B1, OPA1, ABHD11, NDUFB7, GPX1, PRDX6, GPT2, CKMT2, YME1L1, SUCLA2, VDAC2, PRDX5, NDUFB3, HSD17B10, DGLUCY, MRPL1, HADH, MRPS35, DCXR, MRPL53, C1QBP, NIPSNAP3A, CYB5B, PCCA, ACAT1, PDHX, NDUFS2, AKR7A2, CHCHD3, TRMT10C, ECHDC3, DLAT, AK3, AIFM1, LYRM7, MIMS1, NMNAT3

Column: 41467_2024_50632_MOESM5_ESM.xlsx-Fig2a_-_Mito_Venn_Proteins-Unnamed_8; 41467_2024_50632_MOESM5_ESM.xlsx-Fig_2d_PRE_I_MvS-Unnamed_17; 41467_2024_50632_MOESM5_ESM.xlsx-Fig_2d_PRE_II_MvS-Unnamed_18
Genes (391): PPA2, NDUFA2, SOD2, MRPS23, RMDN1, ACADS, HIBADH, HADHA, TACO1, NIT2, APEX1, SYNJ2BP, MDH2, NDUFB3, LETM1, GFM1, PTRH2, SAMM50, MFF, MT-CO2, ECI1, ETFB, TOMM34, IBA57, UQCRH, MLYCD, MRPL48, ATP5MK, COQ3, SLC25A4, IDH3B, ATP5F1D, ATP5PF, CLPP, MRPL41, SIRT3, DCXR, FXN, SLC25A24, SCP2, TIMM50, CCDC127, VDAC3, SSBP1, MTCH2, GLOD4, HSDL2, ACADVL, DAP3, IDH3A, BOLA3, SDHB, FIS1, ATAD1, NDUFA8, ALDH7A1, MRPL58, SUOX, COX6C, NDUFV1, DNAJC19, TUFM, ACAA1, MRPS7, CYCS, NAXD, MRPS33, BCKDHA, ATP5MF, BNIP3, ACAT1, NUDT9, STOML2, RIDA, AK2, ECHDC3, HDHD5, PHB2, GCSH, MRPL53, ATP5ME, PRDX2, UQCRFS1, MIMS1, MRPS28, PRXL2A, SIRT5, ALDH1B1, PAM16, COQ7, SLIRP, COQ5, TXNRD1, UQCRQ, TXN2, HADH, SQOR, COA6, COX19, MCEE, CHCHD4, CYC1, AK3, HSD17B10, FAHD2A, DLAT, ENDOG, NDUFS6, YME1L1, COXFA4, MAVS, HCCS, ALDH2, CS, FECH, PDHX, DGLUCY, TOMM70, SFXN1, ACSL1, TSFM, OGDH, COX6B1, NDUFA11, NUBPL, ATP5PD, MICOS13, COQ6, MRPL44, DBT, COX4I1, MRPL40, LAP3, ABHD10, ATP5MJ, NDUFS5, SURF1, CYB5B, PPTC7, NDUFS4, GPX1, MACROD1, ABCB7, PARK7, TMLHE, BCL2L13, NDUFA6, AIFM1, SDHA, FAHD1, UQCRB, NDUFV2, NDUFAF2, SPRYD4, HSD17B4, NDUFB5, TRAP1, FDPS, DLD, ECHDC1, KARS1, HMGCL, IARS2, HAGH, HIBCH, QDPR, PDP1, PCCB, CYB5R3, IMMT, GRPEL1, IDH2, NDUFV3, ALDH5A1, HSPD1, ATAD3A, GLRX5, ACSS1, DBI, LONP1, CKMT2, MCCC2, HTRA2, APOO, SUCLG2, PPIF, LACTB, MPST, PRKACA, CISD1, NSUN2, VDAC2, GSTZ1, OXCT1, ACADM, BCKDHB, NIPSNAP3A, NDUFS7, NDUFA5, DNM1L, MSRB2, MTFR1L, LYPLA1, MRPL39, ALDH3A2, SLC25A12, ATP5IF1, ATP5F1A, NDUFB7, ALDH1L1, COX7A1, FTH1, IDH3G, FUNDC2, SPR, TFAM, LDHB, BDH1, NDUFS2, MRPS22, CAT, SUCLA2, NDUFB10, ATP5F1B, UQCRC2, CRAT, STOM, ISCA2, MRPL1, DIABLO, CHCHD3, MRPS35, MTX2, NFU1, APOOL, ETFDH, NDUFS1, DMAC2L, TRMT10C, ACAA2, LDHD, PAICS, SCO1, ACAD8, GRSF1, SLC25A3, DHRS4, ATP5PO, MRPS18B, MECR, C1QBP, HINT1, PRDX5, GSR, NNT, PHYH, MAOB, NLRX1, CPT1B, ETFA, COQ9, ALDH6A1, OPA1, LRPPRC, PLPBP, ADHFE1, PDHA1, CPT2, MCU, MTRES1, HINT2, NMNAT3, COX5A, PMPCB, MRPL46, NDUFS3, ECHDC2, PNPT1, MTIF3, ATP5MG, ACADSB, ECH1, ACSF2, MRPS31, PDK2, MCCC1, GARS1, HSPE1, NDUFB4, MTIF2, GOT2, GADD45GIP1, KGD4, GCDH, PNPO, TST, DECR1, AUH, ATP5F1C, UQCRC1, CLYBL, NDUFA13, NDUFA9, ME2, NDUFA7, COX7A2L, SDR39U1, ABHD11, UQCR10, HSPA9, NAXE, NIPSNAP2, PITRM1, VDAC1, PCCA, ISCU, HADHB, LYRM7, SLC25A11, OCIAD1, FH, UQCC2, NDUFAF4, PTGES2, GPT2, DNAJA3, ATP5F1E, COQ8A, SND1, GLUD1, ECI2, NDUFB9, ECHS1, MMUT, COX7C, ACOT9, DHODH, ATPAF1, TIMM44, PLGRKT, CBR4, HSD17B8, GRHPR, L2HGDH, NDUFC2, NDUFA10, NIPSNAP3B, ACOT13, CRYZ, NDUFB11, MRPL9, SOD1, MICU1, RDH13, DLST, ISOC2, NDUFAF3, GPD2, AKR7A2, PRDX6, SUCLG1, ALDH4A1, NDUFA12, ACO2, COX5B, PTCD3, IVD, MRPL50, NDUFB8, PRDX3, PDHB, AFG3L2, NDUFS8, MRPS27, HINT3, PHB1, GSTK1, ATP5PB, SPG7, TMEM143, PMPCA, GPX4, SARS2, IDI1, NDUFB6, MGST3, AGMAT, RTN4IP1, MRPL49, AKAP1, ALDH9A1

Column: 41467_2024_50632_MOESM5_ESM.xlsx-Fig2a_-_Mito_Venn_Proteins-Unnamed_12
Genes (314): IDH3G, RMDN1, NDUFA13, ALDH6A1, OPA1, SPR, MRPS23, NDUFA2, NDUFA6, SFXN1, CRAT, ACAT1, PRDX2, ALDH9A1, RIDA, DECR1, ATP5PD, AUH, NDUFS2, SLC25A3, QDPR, ATAD3A, MRPS27, PTCD3, MMUT, FAHD2A, SLC25A4, TFAM, CPT1B, MTCH2, ECHDC2, ME2, PCCA, BDH1, NFU1, NDUFS5, PCCB, DGLUCY, COXFA4, ABHD10, APOO, ENDOG, NDUFS8, BCL2L13, SDR39U1, ACAA2, SUCLA2, ATP5PB, SCP2, COQ9, AKAP1, NDUFA11, ECHS1, AK3, ATAD1, RDH13, VDAC1, ACOT9, CYCS, NDUFV1, AGMAT, PLGRKT, VDAC2, AK2, MRPS22, COX4I1, NIPSNAP2, ECHDC3, COQ3, SDHA, COX5A, MACROD1, GPX4, MCEE, LACTB, FAHD1, ETFDH, COQ6, HIBADH, DLD, NIPSNAP3B, IVD, IMMT, NDUFB10, PDHX, NIPSNAP3A, ATP5F1C, GLRX5, NDUFA5, ATP5IF1, ATP5F1A, SDHB, OCIAD1, NDUFS1, ADHFE1, TIMM50, PPA2, ATP5PO, NDUFS7, NDUFA9, PARK7, APEX1, COX7A1, APOOL, ALDH1B1, SIRT3, PDK2, SLC25A12, PPIF, MAVS, PMPCB, SUCLG2, TOMM70, DMAC2L, VDAC3, ALDH5A1, MICOS13, GPD2, ALDH2, KARS1, MRPL1, AIFM1, GRSF1, ABHD11, HADH, TMLHE, NLRX1, MDH2, TSFM, PRXL2A, ACADVL, DIABLO, CS, HINT3, NDUFB4, NDUFB9, FTH1, GOT2, ATP5MF, NDUFB11, DNAJA3, CHCHD4, TRMT10C, TXN2, HSD17B8, MAOB, NDUFS4, NDUFA8, HINT1, ETFA, FUNDC2, DLAT, NIT2, MTX2, CBR4, FECH, PRDX3, ACADM, SYNJ2BP, CISD1, TIMM44, DBT, ATP5PF, LYRM7, COX7C, PRDX6, COX6B1, NNT, ACADSB, ACAD8, KGD4, GRHPR, CYB5B, GFM1, HSD17B10, PNPT1, HCCS, HSPA9, COX5B, COX6C, TMEM143, NDUFB6, NDUFB7, LDHD, FIS1, NDUFC2, SUCLG1, DAP3, NDUFS6, GSTK1, GLUD1, NDUFB8, GSR, NDUFS3, UQCC2, MRPL49, IDH3A, SLC25A11, MRPS35, ISCA2, ECH1, NDUFV2, HADHB, RTN4IP1, PITRM1, ACOT13, ATP5F1B, GPX1, LYPLA1, SIRT5, IDH3B, ECI2, AFG3L2, CKMT2, ACSF2, ATP5ME, MCCC2, ETFB, HDHD5, MRPL46, ECI1, CHCHD3, ALDH1L1, MGST3, SUOX, ALDH3A2, CYC1, SND1, IBA57, PHB1, HSD17B4, NDUFA7, UQCRQ, MCCC1, NAXD, PDHB, STOML2, SARS2, IARS2, HSDL2, PHB2, C1QBP, MRPS28, CRYZ, UQCR10, DLST, TUFM, PDP1, L2HGDH, COQ8A, COQ7, UQCRC1, CYB5R3, DNM1L, UQCRB, OGDH, TACO1, ACADS, HADHA, ACAA1, NDUFAF2, MCU, COQ5, SLIRP, SOD1, ISOC2, GRPEL1, HIBCH, FXN, DBI, UQCRH, LDHB, LONP1, ATP5MG, HINT2, MFF, NAXE, MECR, UQCRC2, SAMM50, ATP5F1D, NDUFB5, UQCRFS1, FH, GCSH, HSPD1, LRPPRC, IDH2, NDUFA12, LAP3, TRAP1, NDUFV3, PMPCA, MT-CO2, ACO2, NDUFB3, LETM1, PRDX5, ALDH4A1, SOD2, PDHA1, PRKACA, HMGCL, AKR7A2, TST, HAGH, DCXR, CPT2, HSPE1, NDUFA10, ACSL1, CAT, SSBP1, PTGES2

Column: 41467_2024_50632_MOESM5_ESM.xlsx-Fig_2c_-Mito_Corrected_Proteins-Unnamed_62; 41467_2024_50632_MOESM5_ESM.xlsx-Fig_2c_-_PRE_IvII_-_MitoCorr-Unnamed_45; 41467_2024_50632_MOESM10_ESM.xlsx-Fig_7c_-_Heatmap_ZScores-Unnamed_64; 41467_2024_50632_MOESM11_ESM.xlsx-Supp_Fig_2a_Heat_Map_Z_scores-Unnamed_1
Genes (366): MRPS28, MFF, ACO2, ECHS1, IDH3G, RTN4IP1, L2HGDH, BOLA3, TACO1, SLC25A4, MACROD1, PITRM1, ATP5F1B, GRSF1, PPIF, CCDC127, LYRM7, MICU1, MRPL44, PRDX3, NAXE, NDUFAF3, ALDH3A2, PTRH2, ADHFE1, COQ8A, SPRYD4, HIBADH, MRPL49, RAB5C, CLPP, ATP5MG, NDUFA8, AIFM1, TFAM, SCCPDH, HSPA5, SPG7, SCO1, CBR4, COX5A, YME1L1, SDHB, CPT1B, PPA2, COQ9, SYNJ2BP, HCCS, GFM1, HSPE1, PHYKPL, PDK2, TXNDC12, OXCT1, MRPS35, GSTK1, HSDL2, FKBP4, ETFA, DHODH, ECHDC3, NFU1, MECR, ALDH7A1, CNP, HTRA2, CRAT, MCU, FAHD2A, CHCHD3, PAICS, ECI2, BCKDHA, TST, COX7C, ACSS1, NDUFA12, IDH2, ACTB, CISD1, NDUFA7, FAHD1, ACSF2, NDUFB9, NUBPL, IDH3B, FHL1, UQCRC2, ACADSB, QDPR, CPT2, MRPS33, ATAD3A, VDAC2, RIDA, PNPT1, MGST3, SUOX, NDUFB10, ISCU, NDUFS7, RAB11B, LDHD, CYCS, HADHA, AUH, GRPEL1, UQCRH, GOT2, NUDT9, NDUFC2, GPD2, ACAD8, IMMT, NDUFS5, ABHD10, BNIP3, LAP3, NDUFS8, ALDH5A1, DNAJC19, MRPS23, AK2, ALDH6A1, TRAP1, ETFB, AKAP1, HADHB, CHCHD4, MTX2, NDUFAF4, MLYCD, SUCLG1, COQ7, AKR7A2, GPX1, ECHDC1, RUVBL2, NDUFB6, ATP5ME, MRPS22, PCCB, APEX1, UQCRC1, UQCRB, PARK7, SIRT3, UQCRFS1, HDHD5, MTIF3, HMGCL, NNT, GPX4, PIN4, MAPK12, ENDOG, LETM1, SLC25A12, SIRT5, SFXN1, ACSL3, ECI1, NDUFA13, RMDN1, ALDH1B1, NAXD, IDH3A, DBI, DAP3, GCSH, CS, TXN2, PTPN11, PMPCA, HSPD1, ALDH1L1, FIS1, MRPL53, HSPB1, HINT2, CYC1, MRPL1, ABCB7, COX19, LONP1, CKMT2, DGLUCY, AFG3L2, PRDX5, VDAC3, NDUFA10, DIABLO, OGDH, PCCA, NDUFB8, ACADM, COX6B1, HSPA9, MRPS7, COQ6, PGK1, ATP5F1C, COX4I1, NDUFS6, MPST, SH3GLB1, PTGES2, NDUFB4, GCDH, CRYZ, DCXR, COXFA4, NDUFA9, MRPL50, GSTZ1, HNRNPK, GSR, OPA1, MCEE, NLRX1, MTFR1L, SQOR, NDUFV2, STOML2, IARS2, C1QBP, MRPL58, IVD, MSRB2, TRMT10C, PLIN5, MTIF2, ECHDC2, CYB5R3, SLIRP, ISOC2, TOMM70, SCP2, TUFM, AK3, LACTB, FUNDC2, NDUFB7, COQ3, NDUFB11, PDHX, PDHB, COX6C, MRPL40, NDUFA11, MAVS, CALR, TIMM50, MRPS31, SNCA, SAMM50, OCIAD1, ATP5PF, NDUFS2, GRHPR, NDUFV1, NDUFAF2, ATP5F1D, DLD, NDUFV3, PLGRKT, HAGH, APOO, COX7A2L, NAPG, COA6, ATPAF1, DECR1, GADD45GIP1, ATP5PO, NDUFB3, SLC25A11, MAOB, CLIC5, FECH, COX7A1, P4HB, PARP1, IBA57, HSD17B10, MRPS27, CD38, ACADS, APOOL, FXN, LRPPRC, ATP5MF, CLYBL, MRPL39, HIBCH, CYB5B, NDUFS4, TMLHE, ISCA2, NDUFA2, SAR1B, GLUD1, MRPL9, SLC25A3, PLPBP, COX5B, NIPSNAP2, ACADVL, DLAT, ALDH2, PDHA1, AGMAT, SDHA, GPT2, PMPCB, ACAA2, GLRX5, MRPL46, MCCC1, MYH9, ATP5PB, PNPO, SUCLA2, BCL2L13, FH, PPTC7, VDAC1, MRPL48, DNM1L, ATP5F1A, RPS3, TOMM34, ACOT9, PDP1, UQCRQ, NIPSNAP3A, ACAT1, COQ5, CLIC4, MYH10, TIMM44, HADH, DLST, MRPL41, ETFDH, ALDH9A1, ME2, MDH2, NDUFB5, BCKDHB, ACSL1, ALDH4A1, ABHD11, DBT, NDUFA5, UQCR10, SUCLG2, NMNAT3, ATP5F1E, ATP5PD, TSFM, LAMC1, GLOD4, PHB2, UQCC2, PTCD3
